Paper: PMC8501630 (part 3 of 9)
Source: Rummagene, which extracts columns of genes from supplementary tables. Genes are given as human symbols even where the study used another organism, and not in the table's order.

Column: 12885_2021_8811_MOESM2_ESM.xlsx-recurrent-aberrations-ascat-fre-Unnamed_118
Caption: DNA copy number profiles with numerous recurrent alterations observed in almost all chromosomes (Fig. **2**)  Additional file 2. Recurrent aberrant regions and associated genes
Genes (24): ADGRA2 C1orf54 CD300A CHRNA3 CLPP COL7A1 CT45A5 CYRIB EVX1 EZR FXR2 KRIT1 LMF2 MED20 MTMR12 NCOA3 PCBP3 PIK3C3 PLGRKT PPT2 RALGAPB SOX2 WRNIP1 XTBD1

Column: 12885_2021_8811_MOESM2_ESM.xlsx-recurrent-aberrations-ascat-fre-Unnamed_119
Caption: DNA copy number profiles with numerous recurrent alterations observed in almost all chromosomes (Fig. **2**)  Additional file 2. Recurrent aberrant regions and associated genes
Genes (23): CD300C CDO1 CHRNA5 CNN1 COLQ CT47A11 FABP7 GABARAP GSR HYCC1 LAMB1 MEP1A MRFAP1 MTRR NCOA5 PCNT PMAIP1 PRR3 RALY RMDN1 S1PR3 SDE2 SORCS1

Column: 12885_2021_8811_MOESM2_ESM.xlsx-recurrent-aberrations-ascat-fre-Unnamed_120
Caption: DNA copy number profiles with numerous recurrent alterations observed in almost all chromosomes (Fig. **2**)  Additional file 2. Recurrent aberrant regions and associated genes
Genes (23): C1orf56 CD300E CDX1 CHRNA7 CNN2 CPNE9 CSN2 CTAG1A FAM120B GAS7 GTF2E2 LAMB4 MLN MRFAP1L1 MYO10 PCP4 POLI PRRC2A RBL1 SACK1A SORCS3 SPATA16 TMEM245

Column: 12885_2021_8811_MOESM2_ESM.xlsx-recurrent-aberrations-ascat-fre-Unnamed_121
Caption: DNA copy number profiles with numerous recurrent alterations observed in almost all chromosomes (Fig. **2**)  Additional file 2. Recurrent aberrant regions and associated genes
Genes (24): C20orf204 C9orf50 CD300LB CENPH CHRNB4 COL5A3 CRBN CSN3 CTAG2 FAM135A GEMIN4 HMBOX1 LHFPL3 MINDY4 MOCS1 MSX1 NADK2 PDE9A PRRT1 RBM12 SACK1H SLC66A2 SST SUFU

Column: 12885_2021_8811_MOESM2_ESM.xlsx-recurrent-aberrations-ascat-fre-Unnamed_122
Caption: DNA copy number profiles with numerous recurrent alterations observed in almost all chromosomes (Fig. **2**)  Additional file 2. Recurrent aberrant regions and associated genes
Genes (23): CCDC185 CD300LD CENPK CHST14 COMP CRELD1 CTPS2 CTSO FAM162B FAM20C GGT6 HR LMTK2 LRATD2 MRPL14 MXD4 NDUFS6 PDXK PSORS1C1 PSTPIP2 RBM39 ST6GAL1 TAF5

Column: 12885_2021_8811_MOESM2_ESM.xlsx-recurrent-aberrations-ascat-fre-Unnamed_123
Caption: DNA copy number profiles with numerous recurrent alterations observed in almost all chromosomes (Fig. **2**)  Additional file 2. Recurrent aberrant regions and associated genes
Genes (23): C9orf57 CD300LF CEP120 CHSY1 COPE CRTAP CUL4B CXCL1 FAM184A FAM91A1 FBXL18 GLOD4 INTS10 KPLCE MRPL2 MYL5 NIM1K PFKL PSORS1C2 RAB27B REM1 TBCCD1 TLX1

Column: 12885_2021_8811_MOESM2_ESM.xlsx-recurrent-aberrations-ascat-fre-Unnamed_124
Caption: DNA copy number profiles with numerous recurrent alterations observed in almost all chromosomes (Fig. **2**)  Additional file 2. Recurrent aberrant regions and associated genes
Genes (21): ABITRAM ASPNAT C1orf74 CALHM4 CD300LG CETN3 CIB1 CIBAR1 CPAMD8 CSPG5 CXCL10 CXCR3 GLP2R INTS9 MRPS10 NEURL2 NIPBL PIGP RAX ROMO1 TBL1XR1

Column: 12885_2021_8811_MOESM2_ESM.xlsx-recurrent-aberrations-ascat-fre-Unnamed_125
Caption: DNA copy number profiles with numerous recurrent alterations observed in almost all chromosomes (Fig. **2**)  Additional file 2. Recurrent aberrant regions and associated genes
Genes (22): CALHM5 CD7 CHD1 CIB2 CRB3 CSRNP1 CXCL11 FBXL6 FERD3L FLT1 GLTPD2 KBTBD11 MRPS18A NCAPG NELFE NFATC2 NKD2 PKNOX1 RBFA RPN2 SLC68A1 SLITRK2

Column: 12885_2021_8811_MOESM2_ESM.xlsx-recurrent-aberrations-ascat-fre-Unnamed_126
Caption: DNA copy number profiles with numerous recurrent alterations observed in almost all chromosomes (Fig. **2**)  Additional file 2. Recurrent aberrant regions and associated genes
Genes (22): CALHM6 CD79B CHSY3 CILP CREB3L3 CTDSPL CXCL13 FBXO32 FGL2 FLT3 GLMP GP1BA KCNU1 MTCH1 NKAIN4 NNT QNG1 RIT2 RNF39 RPRD1B THPO TRIM8

Column: 12885_2021_8811_MOESM2_ESM.xlsx-recurrent-aberrations-ascat-fre-Unnamed_127
Caption: DNA copy number profiles with numerous recurrent alterations observed in almost all chromosomes (Fig. **2**)  Additional file 2. Recurrent aberrant regions and associated genes
Genes (24): CDC27 CKMT1A CKMT2 CRLF1 CTNNB1 CXCL2 FBXO43 FIGNL1 FNDC3A KCTD9 MMUT NKX1-1 NPBWR2 NPR3 POFUT2 RNF152 RNF5 SAMHD1 SLC52A1 SUCO TASL TENT5A TMEM212 UBTD1

Column: 12885_2021_8811_MOESM2_ESM.xlsx-recurrent-aberrations-ascat-fre-Unnamed_128
Caption: DNA copy number profiles with numerous recurrent alterations observed in almost all chromosomes (Fig. **2**)  Additional file 2. Recurrent aberrant regions and associated genes
Genes (25): ARK2C ATP5MK CDC42EP4 CFAP47 CLINT1 CLK3 CRTC1 CX3CR1 CXCL3 FER1L6 FKBP14 FOXO1 GPS2 MTFR2 NCR2 NKX3-2 NPEPL1 NSUN2 PRDM15 SCAND1 SFTA2 SPATA6L STUM TMEM41A TRMT9B

Column: 12885_2021_8811_MOESM2_ESM.xlsx-recurrent-aberrations-ascat-fre-Unnamed_129
Caption: DNA copy number profiles with numerous recurrent alterations observed in almost all chromosomes (Fig. **2**)  Additional file 2. Recurrent aberrant regions and associated genes
Genes (23): BCLAF3 CCAR2 CCSAP CDK3 CFAP43 CLK4 CLN6 CSNK1G2 CXCL5 CXCR6 FBXL4 FKBP6 FREM2 GRAP NOP14 NTSR1 NUP155 PRMT2 RPL17 SKIC2 SLA2 TMEM250 TNFSF10

Column: 12885_2021_8811_MOESM2_ESM.xlsx-recurrent-aberrations-ascat-fre-Unnamed_130
Caption: DNA copy number profiles with numerous recurrent alterations observed in almost all chromosomes (Fig. **2**)  Additional file 2. Recurrent aberrant regions and associated genes
Genes (23): CACFD1 CDK5RAP3 CLPX CLTB CTXN1 CXCL6 CYB561D2 FBXO30 FKBP9 FRY GRAPL KIF13B NFKBIE OGFR OSMR OTOP1 PBDC1 PSMG1 RTTN SLC32A1 SLC44A4 TNIK WNT8B

Column: 12885_2021_8811_MOESM2_ESM.xlsx-recurrent-aberrations-ascat-fre-Unnamed_131
Caption: DNA copy number profiles with numerous recurrent alterations observed in almost all chromosomes (Fig. **2**)  Additional file 2. Recurrent aberrant regions and associated genes
Genes (19): CDR2L CMYA5 COMMD4 CXCL9 CYP4F11 CYP8B1 FBXO5 GAS6 H2AP HASPIN LEPROTL1 NFYA OPRL1 OXCT1 PACRGL PTTG1IP SALL3 TP63 WHR1

Column: 12885_2021_8811_MOESM2_ESM.xlsx-recurrent-aberrations-ascat-fre-Unnamed_132
Caption: DNA copy number profiles with numerous recurrent alterations observed in almost all chromosomes (Fig. **2**)  Additional file 2. Recurrent aberrant regions and associated genes
Genes (20): C2CD4D CEP112 CEP43 CNOT6 COPS2 CXXC4 CYP4F12 DAG1 GJA3 GUCY2D LGI3 NUDT3 OSBPL2 PAIP1 PCDH7 PWP2 TCF19 TMEM252 TPRG1 XPNPEP1

Column: 12885_2021_8811_MOESM2_ESM.xlsx-recurrent-aberrations-ascat-fre-Unnamed_133
Caption: DNA copy number profiles with numerous recurrent alterations observed in almost all chromosomes (Fig. **2**)  Additional file 2. Recurrent aberrant regions and associated genes
Genes (21): C4BPA C9orf72 CEP95 CFAP47 CNOT8 CORO2B CYP2U1 CYP4F2 DALRD3 FHL5 GJB2 HES7 OPN5 PARD6B PCGF3 RCAN1 SEC11C TENT4A TNF TRA2B ZDHHC16

Column: 12885_2021_8811_MOESM2_ESM.xlsx-recurrent-aberrations-ascat-fre-Unnamed_134
Caption: DNA copy number profiles with numerous recurrent alterations observed in almost all chromosomes (Fig. **2**)  Additional file 2. Recurrent aberrant regions and associated genes
Genes (21): C4BPB C9orf78 CHAD COL23A1 COX5A CYP4F22 CYP4V2 DAZL DIPK2B FIG4 GJB6 HIC1 PACSIN1 PCIF1 PDCD6 PDE6B RIPK4 SERPINB10 TNXB TTC14 ZFYVE27

Column: 12885_2021_8811_MOESM2_ESM.xlsx-recurrent-aberrations-ascat-fre-Unnamed_135
Caption: DNA copy number profiles with numerous recurrent alterations observed in almost all chromosomes (Fig. **2**)  Additional file 2. Recurrent aberrant regions and associated genes
Genes (21): CA14 CERT1 CHMP6 CPEB1 CXorf38 CYP4F3 DAPP1 DCLK3 FILIP1 GPC5 HS3ST3A1 PCK1 PDZD2 PEX6 PI4K2B RRP1 SERPINB11 SNTA1 SPATA31E1 TRIM10 USP13

Column: 12885_2021_8811_MOESM2_ESM.xlsx-recurrent-aberrations-ascat-fre-Unnamed_136
Caption: DNA copy number profiles with numerous recurrent alterations observed in almost all chromosomes (Fig. **2**)  Additional file 2. Recurrent aberrant regions and associated genes
Genes (22): CACNA1E CLTC COMMD10 CPLX3 CYP4F8 DCHS2 DCP1A EOLA2 FOXH1 FOXK1 GPC6 HS3ST3B1 INIP PCMTD2 PFDN6 PIGG PLCXD3 RRP1B SERPINB12 SPAG4 TRIM15 VPS8

Column: 12885_2021_8811_MOESM2_ESM.xlsx-recurrent-aberrations-ascat-fre-Unnamed_137
Caption: DNA copy number profiles with numerous recurrent alterations observed in almost all chromosomes (Fig. **2**)  Additional file 2. Recurrent aberrant regions and associated genes
Genes (21): CAAP1 CACNA1S CNP COX7C CRABP1 DAND5 DCK DHX30 DNAAF6 FSCN1 GPR12 INCA1 PFDN4 PGC PLEKHG4B POLN RSPH1 SERPINB13 SRC TRIM26 VWA5B2

Column: 12885_2021_8811_MOESM2_ESM.xlsx-recurrent-aberrations-ascat-fre-Unnamed_138
Caption: DNA copy number profiles with numerous recurrent alterations observed in almost all chromosomes (Fig. **2**)  Additional file 2. Recurrent aberrant regions and associated genes
Genes (21): CACYBP CNTD1 CPEB4 CRTC3 CT55 DAPK3 DCLK2 DLEC1 FZD6 GPR18 INPP5K MRM2 PHACTR3 PHF1 PPARGC1A RUNX1 SERPINB2 SHOC1 SUN5 TRIM31 WDR49

Column: 12885_2021_8811_MOESM2_ESM.xlsx-recurrent-aberrations-ascat-fre-Unnamed_139
Caption: DNA copy number profiles with numerous recurrent alterations observed in almost all chromosomes (Fig. **2**)  Additional file 2. Recurrent aberrant regions and associated genes
Genes (21): C9orf85 CADM3 CNTNAP1 CPLX2 CSK CXorf49B DAZAP1 DCTD DNAH1 FZD9 GDAP1 GPR180 ITGAE PI16 PI3 PPP2R2C S100B SERPINB3 TGIF2 TRIM39 YEATS2

Column: 12885_2021_8811_MOESM2_ESM.xlsx-recurrent-aberrations-ascat-fre-Unnamed_140
Caption: DNA copy number profiles with numerous recurrent alterations observed in almost all chromosomes (Fig. **2**)  Additional file 2. Recurrent aberrant regions and associated genes
Genes (22): CAMK1G COASY CRHBP CXorf51A DCAF15 DDIT4L DNAH12 FNDC1 GDF6 GPR183 KCNAB3 LRCH4 PIGT PIM1 PRDM9 PROM1 RABL6 SERPINB4 SETD4 TGM2 TRIM39-RPP21 ZBBX

Column: 12885_2021_8811_MOESM2_ESM.xlsx-recurrent-aberrations-ascat-fre-Unnamed_141
Caption: DNA copy number profiles with numerous recurrent alterations observed in almost all chromosomes (Fig. **2**)  Additional file 2. Recurrent aberrant regions and associated genes
Genes (24): CAMSAP2 CARD19 COG1 CSF1R CSNK1G1 DDA1 DDX60 DNASE1L3 FOXO3 GEM GRK1 KCNJ12 LRRC17 NIPSNAP2 PLA2G7 PLTP PRKAA1 PSAPL1 SERPINB5 SH3BGR STEEP1 TM9SF4 TRIM40 ZMAT3

Column: 12885_2021_8811_MOESM2_ESM.xlsx-recurrent-aberrations-ascat-fre-Unnamed_142
Caption: DNA copy number profiles with numerous recurrent alterations observed in almost all chromosomes (Fig. **2**)  Additional file 2. Recurrent aberrant regions and associated genes
Genes (24): CAPN2 COIL CSF2 CSPG4 DDX39A DDX60L DOCK3 FRK GCK GLI4 GRTP1 KCTD11 LRRD1 PMEPA1 PNPLA1 PRLR QDPR RADX SERPINB7 SIK1 SPACA9 TP53INP2 TUBB ZNF639

Column: 12885_2021_8811_MOESM2_ESM.xlsx-recurrent-aberrations-ascat-fre-Unnamed_143
Caption: DNA copy number profiles with numerous recurrent alterations observed in almost all chromosomes (Fig. **2**)  Additional file 2. Recurrent aberrant regions and associated genes
Genes (22): CAPN8 COL1A1 CSNK1A1 CXorf58 DDX49 DPH3 FRMD1 GET4 GML GSX1 KDM6B LRRN3 MAFF POLH PPDPF PTGER4 RAB28 SERPINB8 SIM2 TMEM268 TPX2 UBD

Column: 12885_2021_8811_MOESM2_ESM.xlsx-recurrent-aberrations-ascat-fre-Unnamed_144
Caption: DNA copy number profiles with numerous recurrent alterations observed in almost all chromosomes (Fig. **2**)  Additional file 2. Recurrent aberrant regions and associated genes
Genes (23): CAPN9 CCDC171 CFAP47 COPZ2 CSNK1G3 CTDSPL2 DENND1C DKK2 DUSP7 FUCA2 GGCT GPAA1 GTF2F2 LRWD1 MAPK11 POLR1C PPP1R3D RAD1 RBPJ SETBP1 SLC19A1 TRPC4AP VARS1

Column: 12885_2021_8811_MOESM2_ESM.xlsx-recurrent-aberrations-ascat-fre-Unnamed_145
Caption: DNA copy number profiles with numerous recurrent alterations observed in almost all chromosomes (Fig. **2**)  Additional file 2. Recurrent aberrant regions and associated genes
Genes (22): CASQ1 COX11 CT83 CTNNA1 CTSH DHPS DMP1 DYNC1LI1 FUT9 GHRHR GPIHBP1 GTF3A KIAA0753 MAPK12 MBLAC1 NMRK1 PPARD RAI14 RGS12 SIGLEC15 SLC37A1 VARS2

Column: 12885_2021_8811_MOESM2_ESM.xlsx-recurrent-aberrations-ascat-fre-Unnamed_146
Caption: DNA copy number profiles with numerous recurrent alterations observed in almost all chromosomes (Fig. **2**)  Additional file 2. Recurrent aberrant regions and associated genes
Genes (22): CFAP45 CPSF4L CTXN3 CYFIP1 DIRAS1 DNAJB14 EAF1 FYN GLCCI1 KIF1C MAPK8IP2 MCM7 PPIL1 PREX1 PRR32 RANBP3L RNF212 SKA1 SLC52A2 SLC5A3 STKLD1 TTI1

Column: 12885_2021_8811_MOESM2_ESM.xlsx-recurrent-aberrations-ascat-fre-Unnamed_147
Caption: DNA copy number profiles with numerous recurrent alterations observed in almost all chromosomes (Fig. **2**)  Additional file 2. Recurrent aberrant regions and associated genes
Genes (24): CA9 CCT3 CRHR1 CWC27 CXorf65 CYP11A1 DNAJB1 DSPP EBLN2 GABRR1 GLI3 GPR20 HELZ2 HMGB1 KRABD2 MB MEPCE PPP2R5D RICTOR RNF4 SLC14A1 SUMO3 TTLL9 ZBTB12

Column: 12885_2021_8811_MOESM2_ESM.xlsx-recurrent-aberrations-ascat-fre-Unnamed_148
Caption: DNA copy number profiles with numerous recurrent alterations observed in almost all chromosomes (Fig. **2**)  Additional file 2. Recurrent aberrant regions and associated genes
Genes (21): CACNA1B CD160 CSH1 CXCL14 CXorf66 CYP19A1 DNASE2 EDEM1 GABRR2 GNA12 GPT HNRNPA1L2 MCAT PRICKLE4 PRPF6 ROPN1L S100P SLC14A2 TFF1 UQCC1 ZFP57

Column: 12885_2021_8811_MOESM2_ESM.xlsx-recurrent-aberrations-ascat-fre-Unnamed_149
Caption: DNA copy number profiles with numerous recurrent alterations observed in almost all chromosomes (Fig. **2**)  Additional file 2. Recurrent aberrant regions and associated genes
Genes (21): CAMSAP1 CD1A CSH2 CXXC5 CYP1A1 DNM2 EFHB GJA1 GPER1 GRHL2 HS6ST3 LGALS9C MCHR1 POLR1H PRPH2 PSMA7 RPL37 SEL1L3 SMAD2 TFF2 VSTM2L

Column: 12885_2021_8811_MOESM2_ESM.xlsx-recurrent-aberrations-ascat-fre-Unnamed_150
Caption: DNA copy number profiles with numerous recurrent alterations observed in almost all chromosomes (Fig. **2**)  Additional file 2. Recurrent aberrant regions and associated genes
Genes (20): CARD9 CD1B CSHL1 CYBB CYFIP2 CYP1A2 DNMT1 EDNRA GJA10 GPNMB GRINA KMT2E LLGL1 MCM5 PTCRA PTGIS SEPSECS SMAD4 TFF3 XKR7

Column: 12885_2021_8811_MOESM2_ESM.xlsx-recurrent-aberrations-ascat-fre-Unnamed_151
Caption: DNA copy number profiles with numerous recurrent alterations observed in almost all chromosomes (Fig. **2**)  Additional file 2. Recurrent aberrant regions and associated genes
Genes (21): CD1C CSNK1D CYLC1 DAPK2 DBN1 DOCK6 EGF EIF1B GJB7 GPR141 GSDMC HSPH1 MEI1 MOGAT3 PTK6 PTK7 RXFP3 SH3BP2 SMAD7 TMPRSS2 ZNG1E

Column: 12885_2021_8811_MOESM2_ESM.xlsx-recurrent-aberrations-ascat-fre-Unnamed_152
Caption: DNA copy number profiles with numerous recurrent alterations observed in almost all chromosomes (Fig. **2**)  Additional file 2. Recurrent aberrant regions and associated genes
Genes (20): CD1D CUEDC1 CYSLTR1 DCP2 DENND4A DOHH EIF4E EIF4E3 GOPC GPR146 GSDMD HTR2A KYAT1 MFNG MOSPD3 PTPN1 PXT1 SDHA SH3TC1 TMPRSS3

Column: 12885_2021_8811_MOESM2_ESM.xlsx-recurrent-aberrations-ascat-fre-Unnamed_153
Caption: DNA copy number profiles with numerous recurrent alterations observed in almost all chromosomes (Fig. **2**)  Additional file 2. Recurrent aberrant regions and associated genes
Genes (22): ADGRG6 CCDC107 CD1E CYB561 DACH2 DCTN4 DET1 DOT1L ELF2 ENTPD3 GRB10 HAS2 IFT88 MGAT3 MTERF1 RAB22A RAB44 SEMA5A SLBP SOCS6 TRAPPC10 ZNF341

Column: 12885_2021_8811_MOESM2_ESM.xlsx-recurrent-aberrations-ascat-fre-Unnamed_154
Caption: DNA copy number profiles with numerous recurrent alterations observed in almost all chromosomes (Fig. **2**)  Additional file 2. Recurrent aberrant regions and associated genes
Genes (20): CCIN CD244 CYGB DCAF12L1 DDX4 DIS3L DPP9 ELMOD2 EOMES GPR31 GRID2IP IL17D MICALL1 MUC12 RAE1 RCAN2 SELENOP SLC26A1 ST8SIA3 TRPM2

Column: 12885_2021_8811_MOESM2_ESM.xlsx-recurrent-aberrations-ascat-fre-Unnamed_155
Caption: DNA copy number profiles with numerous recurrent alterations observed in almost all chromosomes (Fig. **2**)  Additional file 2. Recurrent aberrant regions and associated genes
Genes (21): CCL19 CD247 CYTH1 DCAF12L2 DDX41 DISP2 DUS3L ELOVL6 EPHA3 GPR6 GTF2I ING1 MIOX MROH1 MUC17 RBM38 RGL2 SKP2 SLC2A9 ST8SIA5 TSPEAR

Column: 12885_2021_8811_MOESM2_ESM.xlsx-recurrent-aberrations-ascat-fre-Unnamed_156
Caption: DNA copy number profiles with numerous recurrent alterations observed in almost all chromosomes (Fig. **2**)  Additional file 2. Recurrent aberrant regions and associated genes
Genes (18): CCL21 CD34 DBF4B DCAF8L1 DDX46 EBI3 EMCN EPM2AIP1 GPR63 GTF2IRD1 HEY1 INTS6 RBPJL RHAG SLC12A7 SLC34A2 STARD6 TTC3

Column: 12885_2021_8811_MOESM2_ESM.xlsx-recurrent-aberrations-ascat-fre-Unnamed_157
Caption: DNA copy number profiles with numerous recurrent alterations observed in almost all chromosomes (Fig. **2**)  Additional file 2. Recurrent aberrant regions and associated genes
Genes (21): CCL27 CD46 DCAF7 DCAF8L2 DEPDC1B DLL4 ECSIT ENAM ERC2 GPRC6A GTF2IRD2 HHLA1 IPO5 MRTFA MYL10 RGS19 RING1 SLC1A3 SLIT2 SYT4 U2AF1

Column: 12885_2021_8811_MOESM2_ESM.xlsx-recurrent-aberrations-ascat-fre-Unnamed_158
Caption: DNA copy number profiles with numerous recurrent alterations observed in almost all chromosomes (Fig. **2**)  Additional file 2. Recurrent aberrant regions and associated genes
Genes (20): CD274 CD48 DCAKD DCX DHFR DMXL2 EEF2 ELOA2 ENOPH1 GRIK2 GTF2IRD2B HNF4G IRS2 MLC1 NAMPT RNF114 RNF8 SLC45A2 SOD3 UBASH3A

Column: 12885_2021_8811_MOESM2_ESM.xlsx-recurrent-aberrations-ascat-fre-Unnamed_159
Caption: DNA copy number profiles with numerous recurrent alterations observed in almost all chromosomes (Fig. **2**)  Additional file 2. Recurrent aberrant regions and associated genes
Genes (19): CD55 CD72 DCXR DHX29 DNAJA4 EFNA2 ENPEP EXOG GRM1 GUSB INTS6L ITGBL1 MOV10L1 NAPEPLD RPL10A RPS21 SLC6A18 SORCS2 UBE2G2

Column: 12885_2021_8811_MOESM2_ESM.xlsx-recurrent-aberrations-ascat-fre-Unnamed_160
Caption: DNA copy number profiles with numerous recurrent alterations observed in almost all chromosomes (Fig. **2**)  Additional file 2. Recurrent aberrant regions and associated genes
Genes (18): CD5L CDC14B DDX3X DDX42 DIAPH1 DNAJC17 EIF3G ENPP6 EXOSC7 ITM2B MPPED1 RIDA RPL7L1 RTEL1 SLC6A19 SPON2 TCF4 UMODL1

Column: 12885_2021_8811_MOESM2_ESM.xlsx-recurrent-aberrations-ascat-fre-Unnamed_161
Caption: DNA copy number profiles with numerous recurrent alterations observed in almost all chromosomes (Fig. **2**)  Additional file 2. Recurrent aberrant regions and associated genes
Genes (20): CD84 CDC26 DDX5 DDX53 DIMT1 ELANE EPGN FAM107A GTF2H5 H2AZ2 HSF1 KATNAL1 MPST NPTX2 RPS10 SALL4 SLC6A3 STIM2 TMX3 WDR4

Column: 12885_2021_8811_MOESM2_ESM.xlsx-recurrent-aberrations-ascat-fre-Unnamed_162
Caption: DNA copy number profiles with numerous recurrent alterations observed in almost all chromosomes (Fig. **2**)  Additional file 2. Recurrent aberrant regions and associated genes
Genes (20): CDC37L1 CDC42BPA DENND6A DGAT2L6 DGKE DMGDH ELAVL1 EPHA5 GET1 GTF3C6 HDAC9 IL7 KBTBD6 MYH9 NRCAM RPS18 SAMD10 SLC9A3 STK32B TNFRSF11A

Column: 12885_2021_8811_MOESM2_ESM.xlsx-recurrent-aberrations-ascat-fre-Unnamed_163
Caption: DNA copy number profiles with numerous recurrent alterations observed in almost all chromosomes (Fig. **2**)  Additional file 2. Recurrent aberrant regions and associated genes
Genes (20): CDC42SE1 CDK20 DGKK DHX40 DMXL1 DNAAF5 DPP8 ELAVL3 EREG GASK1A HACE1 IMPA1 KBTBD7 NAGA OCM2 RRP36 SDC4 SPEF2 STX18 TSHZ1

Column: 12885_2021_8811_MOESM2_ESM.xlsx-recurrent-aberrations-ascat-fre-Unnamed_164
Caption: DNA copy number profiles with numerous recurrent alterations observed in almost all chromosomes (Fig. **2**)  Additional file 2. Recurrent aberrant regions and associated genes
Genes (20): CDC73 CDK5RAP2 DHX58 DIAPH2 DNAJC18 DTWD1 ELL ETFDH HBS1L HECW1 INTS8 KCNRG NCAPH2 OR2AE1 RSPH9 SEMG1 SRD5A1 TACC3 TAFA1 TXNL1

Column: 12885_2021_8811_MOESM2_ESM.xlsx-recurrent-aberrations-ascat-fre-Unnamed_165
Caption: DNA copy number profiles with numerous recurrent alterations observed in almost all chromosomes (Fig. **2**)  Additional file 2. Recurrent aberrant regions and associated genes
Genes (20): CDK18 CDK9 DHX8 DKC1 DND1 DUOX1 ELOF1 EXOSC9 HDAC2 HERPUD2 JPH1 KCTD12 NCF4 ORAI2 RUNX2 SEMG2 SUB1 TADA2B TAFA4 TXNL4A

Column: 12885_2021_8811_MOESM2_ESM.xlsx-recurrent-aberrations-ascat-fre-Unnamed_166
Caption: DNA copy number profiles with numerous recurrent alterations observed in almost all chromosomes (Fig. **2**)  Additional file 2. Recurrent aberrant regions and associated genes
Genes (18): ADGRE1 CDKN2A CELF3 DLX3 DOCK2 DUOX2 F11 FAM3D HDDC2 HIBADH JRK KCTD4 ORC5 RXRB SERTM2 SLC12A5 TAPT1 VPS4B

Column: 12885_2021_8811_MOESM2_ESM.xlsx-recurrent-aberrations-ascat-fre-Unnamed_167
Caption: DNA copy number profiles with numerous recurrent alterations observed in almost all chromosomes (Fig. **2**)  Additional file 2. Recurrent aberrant regions and associated genes
Genes (19): ADGRE2 CDKN2B CENPF DLG3 DLX4 DOK3 DUOXA1 FABP2 HEBP2 HIP1 KCNB2 NDUFA6 PCLO POGLUT2 SCUBE3 SLC13A3 TARS1 TBC1D14 WDR7

Column: 12885_2021_8811_MOESM2_ESM.xlsx-recurrent-aberrations-ascat-fre-Unnamed_168
Caption: DNA copy number profiles with numerous recurrent alterations observed in almost all chromosomes (Fig. **2**)  Additional file 2. Recurrent aberrant regions and associated genes
Genes (18): ADGRE3 CENPL DMD DNAH17 DPYSL3 DUOXA2 FAM13A FANCD2 HECA HNRNPA2B1 KCNK9 NFAM1 PCOLCE SLC17A9 SLC22A7 TAS2R1 TBC1D19 VWA8

Column: 12885_2021_8811_MOESM2_ESM.xlsx-recurrent-aberrations-ascat-fre-Unnamed_169
Caption: DNA copy number profiles with numerous recurrent alterations observed in almost all chromosomes (Fig. **2**)  Additional file 2. Recurrent aberrant regions and associated genes
Genes (16): CEL CEP170 DMRTC1 DNAI2 DR1 DUT FBLN2 GPALPP1 HEY2 HOXA1 KCNQ3 PDAP1 SLC25A27 SLC2A10 SNU13 TERT

Column: 12885_2021_8811_MOESM2_ESM.xlsx-recurrent-aberrations-ascat-fre-Unnamed_170
Caption: DNA copy number profiles with numerous recurrent alterations observed in almost all chromosomes (Fig. **2**)  Additional file 2. Recurrent aberrant regions and associated genes
Genes (19): CENPP CEP350 DNAAF4 DNAJC7 DNASE1L1 DRD1 EPHX3 FAM149A FBXL2 HOXA10 KCNS2 KL LONRF1 NOL12 PDK4 SLC26A8 SLC2A4RG TMEM128 TPPP

Column: 12885_2021_8811_MOESM2_ESM.xlsx-recurrent-aberrations-ascat-fre-Unnamed_171
Caption: DNA copy number profiles with numerous recurrent alterations observed in almost all chromosomes (Fig. **2**)  Additional file 2. Recurrent aberrant regions and associated genes
Genes (21): CEP78 CERS2 DOCK11 DTWD2 DUS1L EDC3 EPOR FBXW12 FHIP1A HINT3 HOXA11 KCNV1 KLF12 LOXL2 NPTXR PEG10 SLC29A1 SLC35H1 TMEM129 TRIO YBEY

Column: 12885_2021_8811_MOESM2_ESM.xlsx-recurrent-aberrations-ascat-fre-Unnamed_172
Caption: DNA copy number profiles with numerous recurrent alterations observed in almost all chromosomes (Fig. **2**)  Additional file 2. Recurrent aberrant regions and associated genes
Genes (19): ABRAXAS1 CER1 CFH DRP2 DUSP1 DUSP3 EPS15L1 FEZF2 HIVEP2 KHDRBS3 KLF5 LPL NUP50 PEX1 SLC35B2 SLC9A8 TMEM175 TRIP13 ZBTB21

Column: 12885_2021_8811_MOESM2_ESM.xlsx-recurrent-aberrations-ascat-fre-Unnamed_173
Caption: DNA copy number profiles with numerous recurrent alterations observed in almost all chromosomes (Fig. **2**)  Additional file 2. Recurrent aberrant regions and associated genes
Genes (20): CCSER1 CERCAM CFHR1 CIMAP1B DUSP21 DYNLL2 EBF1 EHD4 EVI5L FGD5 HMGN3 HOXA13 KLHL1 LSM1 PIK3CG SLC39A7 SLCO4A1 TNIP2 TTC23L WASHC5

Column: 12885_2021_8811_MOESM2_ESM.xlsx-recurrent-aberrations-ascat-fre-Unnamed_174
Caption: DNA copy number profiles with numerous recurrent alterations observed in almost all chromosomes (Fig. **2**)  Additional file 2. Recurrent aberrant regions and associated genes
Genes (20): CFHR2 CHMP5 DUSP9 ECSCR EID1 F2RL3 FHIT GASK1B HOXA2 HS3ST5 KPNA3 LZTS1 PACSIN2 PILRA PPP1R27 PRELID3B SNRPC TTC33 USP17L2 VIRMA

Column: 12885_2021_8811_MOESM2_ESM.xlsx-recurrent-aberrations-ascat-fre-Unnamed_175
Caption: DNA copy number profiles with numerous recurrent alterations observed in almost all chromosomes (Fig. **2**)  Additional file 2. Recurrent aberrant regions and associated genes
Genes (19): ABHD17A CFHR3 CIZ1 DYNLT3 EDIL3 EFCAB3 EIF2AK4 FAM47E HOXA3 HSF2 LAMP1 MAK16 PANX2 PILRB SLPI SPATS1 UBE2QL1 WDR1 WDR97

Column: 12885_2021_8811_MOESM2_ESM.xlsx-recurrent-aberrations-ascat-fre-Unnamed_176
Caption: DNA copy number profiles with numerous recurrent alterations observed in almost all chromosomes (Fig. **2**)  Additional file 2. Recurrent aberrant regions and associated genes
Genes (19): CFHR4 CKAP2 EBP EFCAB9 EFTUD2 EIF3J HOXA4 HTR1B KIFC2 LATS2 LOC728392 MBOAT4 MVB12A PARVB PLOD3 SNAI1 SPDEF UGT3A1 WFS1

Column: 12885_2021_8811_MOESM2_ESM.xlsx-recurrent-aberrations-ascat-fre-Unnamed_177
Caption: DNA copy number profiles with numerous recurrent alterations observed in almost all chromosomes (Fig. **2**)  Additional file 2. Recurrent aberrant regions and associated genes
Genes (21): CFHR5 CKS2 DRC3 EDA EFNA5 EIF1 ELL3 FAT1 FLNB HOXA5 HTR1E KLF10 LCP1 MCPH1 NIBAN3 NSD2 PARVG PMPCB SNX21 SRF UGT3A2

Column: 12885_2021_8811_MOESM2_ESM.xlsx-recurrent-aberrations-ascat-fre-Unnamed_178
Caption: DNA copy number profiles with numerous recurrent alterations observed in almost all chromosomes (Fig. **2**)  Additional file 2. Recurrent aberrant regions and associated genes
Genes (19): CGN CLIC3 CNMD EDA2R EGR1 EIF4A3 EPB42 FAM32A FAT4 FOXP1 HOXA6 KLHL38 MFHAS1 NAA38 NELFA PDGFB SOX18 SRPK1 WDR70

Column: 12885_2021_8811_MOESM2_ESM.xlsx-recurrent-aberrations-ascat-fre-Unnamed_179
Caption: DNA copy number profiles with numerous recurrent alterations observed in almost all chromosomes (Fig. **2**)  Additional file 2. Recurrent aberrant regions and associated genes
Genes (18): CHD1L CLTA EFHC2 EIF4E1B EME1 FARSA FBXO8 FRG2C HOXA7 IBTK LACTB2 LHFPL6 MAP2K3 MSR1 PDXP PNPLA8 SPATA2 SRSF3

Column: 12885_2021_8811_MOESM2_ESM.xlsx-recurrent-aberrations-ascat-fre-Unnamed_180
Caption: DNA copy number profiles with numerous recurrent alterations observed in almost all chromosomes (Fig. **2**)  Additional file 2. Recurrent aberrant regions and associated genes
Genes (19): CHI3L1 CNTFR EFNB1 ELL2 ENDOV EPPIN ETFA FBN3 FBXW7 FRMD4B HOXA9 IFNGR1 LAPTM4B LIG4 MAP2K4 MSRA PHF21B POLR2J STK38

Column: 12885_2021_8811_MOESM2_ESM.xlsx-recurrent-aberrations-ascat-fre-Unnamed_181
Caption: DNA copy number profiles with numerous recurrent alterations observed in almost all chromosomes (Fig. **2**)  Additional file 2. Recurrent aberrant regions and associated genes
Genes (18): CHIT1 CNTLN EGFL6 ELOVL7 ENGASE EPPIN-WFDC6 EXD1 FBXL12 FGA FYCO1 IGF2R LMO7 MAPK7 MTMR7 PHF5A POLR2J2 PTGR3 SUPT3H

Column: 12885_2021_8811_MOESM2_ESM.xlsx-recurrent-aberrations-ascat-fre-Unnamed_182
Caption: DNA copy number profiles with numerous recurrent alterations observed in almost all chromosomes (Fig. **2**)  Additional file 2. Recurrent aberrant regions and associated genes
Genes (19): CHML CNTNAP3 EIF1AX EMB ENPP7 FAH FBXW9 FGB GADL1 HSPB1 IL20RA LNX2 MED11 MTMR9 PICK1 PON1 SPINT3 SYNGAP1 ZBTB7C

Column: 12885_2021_8811_MOESM2_ESM.xlsx-recurrent-aberrations-ascat-fre-Unnamed_183
Caption: DNA copy number profiles with numerous recurrent alterations observed in almost all chromosomes (Fig. **2**)  Additional file 2. Recurrent aberrant regions and associated genes
Genes (18): CHRM3 CNTNAP3B ELF4 ENC1 EPN3 FCER2 FGF2 GALNT15 HUS1 IL22RA2 MED31 MTUS1 PIM3 PON2 RAMAC SPINT4 TAF11 ZCCHC2
